Paper: PMC8204460
Source: Rummagene, which extracts columns of genes from supplementary tables. Genes are given as human symbols even where the study used another organism, and not in the table's order.

Column: 12864_2021_7786_MOESM1_ESM.xlsx-Additional_file_1-Unnamed_7
Caption: 972 circRNAs candidates were identified in the pubertal transition of pubertal ovaries (Additional file **1**)  Additional file 1. List of the information of all identified circRNAs
Genes (692): ABCA1 ABHD17B ABI2 ABL2 ABLIM2 ACAP2 ACBD5 ACOX1 ACSS3 ACVR1 ACVR2A ADAMTS12 ADAMTS6 ADGRA3 ADPGK ADPRM AEBP2 AFDN AFF2 AFG2A AGGF1 AGO1 AIMP1 AKAP13 AKAP6 AKR1C2 AKT3 ALMS1 AMN1 AMZ2 ANKDD1B ANKFY1 ANKRD12 ANKRD17 ANKRD42 ANO4 ANTXR2 AP2A1 AP2A2 APBB2 ARCN1 ARFGAP3 ARHGAP10 ARHGAP12 ARHGAP28 ARHGAP29 ARHGAP5 ARHGEF6 ARID4B ARL13B ARNT ASH1L ASXL2 ATAD2B ATF7IP ATF7IP2 ATG4C ATL3 ATM ATP10D ATP11A ATP11B ATP11C ATP1A2 ATP2C1 ATP6V0A2 ATP9A ATP9B ATRNL1 ATRX ATXN10 ATXN2L AZIN1 B3GALNT2 B4GALT6 BABAM2 BAZ2B BBS2 BBX BCKDHB BIRC3 BIRC6 BMP2K BRAF BRD10 BRD4 BRD7 BRWD1 BTAF1 BTBD7 BUD23 C2CD5 CACNA2D1 CACUL1 CAMSAP2 CCAR1 CCDC126 CCDC149 CCDC170 CCDC6 CCT3 CDC27 CDC42BPA CDK13 CDK19 CDK8 CECR2 CEP128 CEP135 CEP63 CFDP1 CGNL1 CHCHD6 CHD1 CHD2 CHD6 CHD8 CLEC16A CNN2 CNOT11 CNST CNTLN COBLL1 COG3 COG7 COP1 COPA CPEB2 CPEB4 CPED1 CRIM1 CSDE1 CSNK1G1 CSNK1G3 CSPP1 CTSS CTSV CUL3 CUL5 DCAF5 DCP2 DCUN1D4 DDHD1 DDX10 DDX27 DDX50 DEK DENND1B DHCR24 DHX36 DISC1 DISP1 DLC1 DLG1 DLG5 DNAJB6 DNAJC14 DNAJC2 DNM2 DNM3 DOCK7 DPF2 DPP8 DTL DUSP16 DYNC2H1 DYRK1A ECH1 ECPAS EDC3 EED EEFSEC EHBP1 EIF2AK4 ELF2 ELL2 EMC2 EML4 ENOPH1 EPB41L2 EPB41L4A ERBIN ERC1 ERI3 ERLEC1 ERO1B ESCO1 ESR1 ETFA EVI5 EXOC2 EXOC4 FAF1 FAM114A2 FAM120A FAM120C FAM13A FAM13B FAM149A FBXL17 FBXO11 FBXO42 FBXW4 FCHO2 FCHSD2 FDFT1 FGF12 FGFR1 FGFR2 FGGY FHOD3 FIG4 FIP1L1 FKBP8 FLT1 FNBP1 FOXK2 FTO GAB2 GABPA GALK2 GALNT1 GANC GFOD2 GINM1 GJC1 GLCCI1 GMPS GNAQ GNL3 GOLM2 GOLPH3 GON4L GPALPP1 GPBP1 GPHN GPSM2 GRAMD1C GRB10 GRB14 GRIP1 GRIPAP1 GSPT1 GSR GSTCD GTF2I GUCY1B1 GXYLT1 GYS1 HBS1L HDGFL3 HEATR5B HERPUD2 HIBADH HIF1A HMGXB3 HNRNPR HOMER1 HOOK3 HSPA4 HUNK HUWE1 HYCC2 IARS1 IDE IDH2 IGF1R IL6ST INO80 INO80D INTS10 INVS IQGAP2 ISM1 ITCH ITSN1 JAK2 JMY KANSL1L KAT6B KATNBL1 KCNN2 KCTD9 KDM4C KDM5A KDM5B KDM7A KIFAP3 KLHL24 KMT2C KRIT1 KTN1 LAPTM4B LARP4B LDB2 LDLR LEMD3 LIFR LIMS1 LIN54 LIPA LMBRD2 LPGAT1 LRCH1 LRCH3 LRP6 LRP8 LRPPRC LRRIQ3 LSM14A LTBP1 LYST MACROH2A1 MAN1A2 MAN2A1 MAP3K2 MAP3K3 MAP4 MAPK6 MAPK9 MAPKAP1 MARCHF6 MARK1 MATR3 MBD2 MCCC1 MCM6 MDFIC ME1 MED12L MEMO1 METTL4 METTL9 MFAP1 MGA MIB1 MINDY3 MIS18BP1 MKLN1 MLLT10 MMUT MNAT1 MORC3 MPHOSPH9 MRPL37 MRPS5 MSANTD3-TMEFF1 MSH3 MTAP MTERF3 MTFR1 MTHFD2L MTHFSD MTMR2 MTMR3 MTMR6 MVB12B MYCBP2 NAA15 NBAS NCKAP1 NCOA4 NDFIP2 NDUFA6 NDUFB2 NDUFS1 NECTIN3 NEK1 NEK4 NEO1 NF1 NFAT5 NFATC3 NFYC NKAP NOL10 NONO NPTN NR2C1 NR5A2 NRDC NSD3 NUCB1 NUCKS1 NUDT21 NUP98 OBI1 ODR4 OGA OSBPL1A OSBPL9 OSGIN2 OXR1 P4HA1 PAFAH1B1 PAN3 PAPOLA PAPSS1 PARD3 PARL PAWR PBX1 PCSK5 PCTP PDCD4 PDLIM5 PDPK1 PECR PHC3 PHIP PHKB PHLDB2 PIAS1 PICALM PIK3C2B PJA2 PLCB1 PLD1 PMS1 POGZ PPA2 PPFIA1 PPIP5K2 PPM1B PPM1D PPP1R9A PPP2CB PPP2R3A PPP2R5A PPP4R1 PPT1 PRDM11 PRELID2 PRKAA2 PRKAR1A PRKCE PRKX PRPF40A PSD3 PSIP1 PSMC6 PSME3IP1 PSME4 PSPC1 PTBP3 PTCH2 PTGES3 PTK2 PTP4A1 PTPN9 PUM1 PUM2 PUM3 QKI QRICH1 QSER1 QTMAN R3HDM1 RAB23 RAB5A RAB6A RABEP1 RABGAP1 RABGEF1 RAD18 RAD54B RAF1 RALGAPA1 RALGPS2 RAPGEF2 RAPGEF6 RARS1 RASA2 RASGEF1B RB1CC1 RBBP7 RBM6 RDH11 REV1 RFC1 RGS22 RHBDD1 RICTOR RILPL1 RLIG1 RLIM RNASEH1 RNF10 RNF111 RNF115 RNF121 RNF13 RNF138 RNF144A RNF145 RNF150 RNF169 RNF216 ROCK1 RPRD1B RPRD2 RPS6KA3 RPS6KB1 RPS6KC1 RPSA RRP15 RSF1 RSRC1 RUFY2 RUNX2 RYK S100PBP SAE1 SCARB1 SCP2 SEC13 SEC24B SEC31A SELENOI SEMA5A SENP2 SENP6 SENP7 SETD3 SFMBT2 SH3GLB1 SH3RF1 SIK3 SIRT1 SLC12A4 SLC23A2 SLC25A3 SLC30A7 SLC33A1 SLC38A10 SLC38A9 SLC39A14 SLC41A2 SLC5A10 SLC71A1 SLCO3A1 SLTM SMAD4 SMAD5 SMAP1 SMARCA5 SMARCC1 SMC4 SMCHD1 SMG1 SNRK SNX13 SNX25 SNX27 SNX4 SNX6 SNX9 SOAT1 SORD SOS1 SPAG1 SPAG9 SPECC1 SPPL3 SPRED1 SQLE SRPK1 SRPK2 ST7L STAG2 STAR STIP1 STK17A STK3 STRN3 STT3B SUCO SUGCT SULF2 SWT1 SYNCRIP TAF4B TASOR TAX1BP1 TBC1D1 TBC1D12 TBC1D15 TBC1D22A TBC1D8 TC2N TCFL5 TCP1 TDRD3 TECTA TESK2 TET1 TEX10 TEX9 TGFBRAP1 TIA1 TIAM2 TIMMDC1 TIPRL TLCD4 TLK1 TLK2 TM9SF2 TMEM135 TMEM161B TMEM237 TMEM39A TMEM43 TMEM50B TMOD3 TNS3 TOP2A TOP2B TP53BP1 TRAPPC8 TRIM33 TRIP12 TRPM7 TSPAN13 TTC28 TTC3 TTLL7 TUT7 TXNDC11 UBAC2 UBAP2 UBR3 UBR5 UBR7 UBXN7 UCK2 UGP2 ULK4 UNC13B UNKL UPF2 USP24 USP3 USP40 USP54 USP8 UTRN UVRAG VAPA VAT1L VPS35 VPS50 VRK2 WAPL WASF3 WASHC4 WASHC5 WBP4 WDFY3 WDR26 WDR27 WDR33 WWOX WWP1 XPO4 XPOT XRCC5 XRN1 YAF2 YTHDC2 ZBTB40 ZC3H14 ZC3H15 ZC3H18 ZC3H6 ZC3H7A ZDHHC7 ZFC3H1 ZFPM2 ZFX ZFYVE1 ZMYM4 ZMYM5 ZMYND11 ZNF148 ZNF207 ZNF292 ZNF407 ZNF532 ZNRF2 ZRANB1 ZSWIM6 ZZZ3

Column: 12864_2021_7786_MOESM9_ESM.xlsx-Additional_file_9-Unnamed_4
Caption: Additional file 9. List of the differentially regulated circRNAs
Genes (10): DTL ERBIN LDLR PAN3 RASA2 SNX6 TLCD4 TMEM161B TRPM7 UBR3

Column: 12864_2021_7786_MOESM8_ESM.xlsx-Additional_file_8-Unnamed_6
Caption: Additional file 8. List of the tissue-specific circRNAs
Genes (7): CALN1 FAF1 LRP8 LTBP1 NR5A2 SCP2 TLCD4

Column: 12864_2021_7786_MOESM10_ESM.xlsx-Additional_file_10-Additional_file_10_The_differentially_expressed_genes_associated_with_puberty_our_development_of_ovary
Caption: Additional file 10. List of the differentially expressed genes associated with puberty our development of ovary
Genes (6): AIG1 FSHR FSTL4 GAS2 GNG2 SPTA1

Column: 12864_2021_7786_MOESM4_ESM.xlsx-Additional_file_4-Additional_file_4_CircRNAs_in_Pubertal_Genes
Caption: Additional file 4. List of the circRNAs in pubertal genes
Genes (7): ARNT ESR1 IGF1 JAK2 KISS1 NF1 TAC3

Column: 12864_2021_7786_MOESM7_ESM.xlsx-Additional_file_7-Unnamed_7
Caption: Additional file 7. List of the parental genes that are capable of producing stage-specific and non-specific circRNAs
Genes (593): ABCA1 ABHD17B ABL2 ABLIM2 ACAP2 ACBD5 ACOX1 ACSS3 ACVR1 ACVR2A ADAMTS12 ADAMTS6 ADGRA3 ADPGK AEBP2 AFG2A AGO1 AIMP1 AKAP13 AKAP6 AKR1C2 AKT3 ALMS1 AMZ2 ANKDD1B ANKFY1 ANKRD12 ANO4 ANTXR2 AP2A2 APBB2 ARCN1 ARFGAP3 ARHGAP10 ARHGAP12 ARHGAP28 ARHGAP29 ARID4B ARL13B ARNT ASH1L ASXL2 ATAD2B ATF7IP ATF7IP2 ATG4C ATM ATP10D ATP11A ATP11B ATP1A2 ATP2C1 ATP6V0A2 ATP9A ATP9B ATRNL1 ATRX ATXN10 ATXN2L AZIN1 B3GALNT2 B4GALT6 BABAM2 BBS2 BBX BCKDHB BIRC3 BIRC6 BMP2K BRAF BRD10 BRD4 BRD7 BRWD1 BTAF1 BUD23 C2CD5 CACNA2D1 CACUL1 CAMSAP2 CCAR1 CCDC126 CCDC149 CCDC170 CCDC6 CCT3 CDC27 CDC42BPA CDK13 CDK19 CDK8 CECR2 CEP128 CEP135 CEP63 CGNL1 CHCHD6 CHD1 CHD2 CHD6 CHD8 CNN2 CNST CNTLN COBLL1 COG3 COG7 COP1 COPA CPEB2 CPEB4 CRIM1 CSDE1 CSNK1G1 CSNK1G3 CTSS CTSV CUL3 CUL5 DCAF5 DCP2 DCUN1D4 DDHD1 DDX10 DDX27 DDX50 DEK DENND1B DHCR24 DHX36 DISC1 DISP1 DLG1 DLG5 DNAJB6 DNAJC14 DNAJC2 DNM2 DOCK7 DPF2 DPP8 DTL DUSP16 DYNC2H1 DYRK1A ECH1 ECPAS EDC3 EED EHBP1 EIF2AK4 ELF2 ELL2 EMC2 EML4 EPB41L4A ERBIN ERC1 ERI3 ERLEC1 ERO1B ESCO1 ESR1 ETFA EVI5 EXOC4 FAF1 FAM114A2 FAM120A FAM149A FBXL17 FBXO11 FBXO42 FCHSD2 FDFT1 FGF12 FGFR2 FGGY FHOD3 FIG4 FIP1L1 FKBP8 FLT1 FNBP1 FOXK2 FTO GAB2 GABPA GALK2 GALNT1 GANC GINM1 GJC1 GLCCI1 GNAQ GNL3 GOLM2 GOLPH3 GON4L GPALPP1 GPSM2 GRAMD1C GRB10 GRB14 GRIP1 GRIPAP1 GSPT1 GSR GSTCD GTF2I GUCY1B1 GXYLT1 GYS1 HBS1L HDGFL3 HEATR5B HIBADH HIF1A HMGXB3 HNRNPR HOMER1 HOOK3 HSPA4 HUNK HUWE1 HYCC2 IARS1 IDE IDH2 IGF1R IL6ST INO80 INO80D INVS IQGAP2 ISM1 ITCH ITSN1 JAK2 JMY KANSL1L KAT6B KATNBL1 KCNN2 KCTD9 KDM4C KDM5A KDM5B KDM7A KIFAP3 KLHL24 KMT2C KRIT1 KTN1 LAPTM4B LARP4B LDB2 LDLR LEMD3 LIFR LIMS1 LIN54 LIPA LMBRD2 LPGAT1 LRCH3 LRP6 LRP8 LRPPRC LRRIQ3 LSM14A LTBP1 LYST MACROH2A1 MAN1A2 MAN2A1 MAP3K2 MAP3K3 MAP4 MAPK6 MAPK9 MAPKAP1 MARK1 MATR3 MBD2 MCCC1 MDFIC ME1 MED12L MEMO1 METTL4 METTL9 MFAP1 MIB1 MINDY3 MIS18BP1 MKLN1 MLLT10 MMUT MNAT1 MORC3 MPHOSPH9 MRPL37 MRPS5 MSANTD3-TMEFF1 MSH3 MTAP MTERF3 MTFR1 MTHFD2L MTHFSD MTMR2 MTMR3 MVB12B MYCBP2 NAA15 NBAS NCKAP1 NCOA4 NDFIP2 NDUFA6 NDUFB2 NDUFS1 NECTIN3 NEK4 NEO1 NFAT5 NFATC3 NKAP NOL10 NONO NPTN NR2C1 NR5A2 NRDC NSD3 NUCB1 NUCKS1 NUDT21 NUP98 OBI1 ODR4 OSBPL1A OSBPL9 OSGIN2 OXR1 P4HA1 PAFAH1B1 PAN3 PAPOLA PARD3 PARL PBX1 PCSK5 PCTP PDCD4 PDLIM5 PDPK1 PECR PHC3 PHIP PHKB PHLDB2 PIAS1 PICALM PIK3C2B PJA2 PLCB1 PLD1 PMS1 POGZ PPA2 PPIP5K2 PPM1B PPP1R9A PPP2CB PPP2R3A PPP2R5A PPT1 PRDM11 PRELID2 PRKAA2 PRKAR1A PRKCE PRPF40A PSD3 PSMC6 PSME3IP1 PSME4 PSPC1 PTBP3 PTGES3 PTK2 PTP4A1 PTPN9 PUM1 PUM3 QKI QRICH1 QSER1 QTMAN R3HDM1 RAB23 RAB5A RAB6A RABGAP1 RABGEF1 RAD18 RAD54B RAF1 RALGAPA1 RALGPS2 RAPGEF2 RAPGEF6 RARS1 RASA2 RASGEF1B RB1CC1 RBBP7 RBM6 RGS22 RICTOR RLIG1 RLIM RNF10 RNF111 RNF121 RNF138 RNF144A RNF145 RNF150 RNF169 RNF216 ROCK1 RPRD2 RPS6KA3 RPS6KB1 RPS6KC1 RPSA RRP15 RSF1 RSRC1 RUFY2 RUNX2 RYK S100PBP SAE1 SCARB1 SCP2 SEC13 SEC31A SELENOI SEMA5A SENP2 SENP7 SFMBT2 SH3GLB1 SH3RF1 SIK3 SIRT1 SLC12A4 SLC23A2 SLC25A3 SLC30A7 SLC33A1 SLC38A10 SLC38A9 SLC39A14 SLC41A2 SLC5A10 SLC71A1 SLCO3A1 SLTM SMAD4 SMAD5 SMAP1 SMARCA5 SMARCC1 SMG1 SNRK SNX25 SNX27 SNX6 SNX9 SOAT1 SORD SOS1 SPAG9 SPECC1 SPPL3 SPRED1 SQLE SRPK2 ST7L STAR STIP1 STK3 STRN3 SUCO SUGCT SULF2 SWT1 SYNCRIP TAF4B TASOR TAX1BP1 TBC1D1 TBC1D15 TBC1D22A TBC1D8 TC2N TCFL5 TDRD3 TESK2 TET1 TEX10 TEX9 TIA1 TIMMDC1 TIPRL TLCD4 TLK1 TLK2 TM9SF2 TMEM135 TMEM161B TMEM237 TMEM39A TMEM50B TOP2A TOP2B TP53BP1 TRIM33 TRIP12 TRPM7 TSPAN13 TTC28 TTC3 TTLL7 TUT7 TXNDC11 UBAC2 UBAP2 UBR3 UBR5 UBXN7 UCK2 UGP2 UNC13B UNKL USP24 USP3 USP40 UTRN UVRAG VAPA VAT1L VPS35 VPS50 VRK2 WASF3 WASHC4 WASHC5 WBP4 WDFY3 WDR26 WDR27 WDR33 WWOX WWP1 XPO4 XRCC5 XRN1 YAF2 YTHDC2 ZBTB40 ZC3H14 ZC3H15 ZC3H6 ZC3H7A ZDHHC7 ZFC3H1 ZFX ZFYVE1 ZMYM4 ZMYND11 ZNF292 ZNF407 ZNF532 ZNRF2 ZRANB1 ZSWIM6 ZZZ3

Column: 12864_2021_7786_MOESM3_ESM.xlsx-Additional_file_3-Unnamed_6
Caption: Additional file 3. List of the key pathways related to the timing of puberty in parental genes of circRNAs
Genes (33): ABL2 AFDN AKT3 ATG4C BRAF CDC27 CPEB4 CTSV EXOC2 FDFT1 FGFR1 FGFR2 GAB2 HIF1A LIPA MAP3K2 MAP3K3 MAPK9 MTMR3 NF1 NFATC3 PLD1 PPM1B RAF1 RAPGEF2 RASA2 RB1CC1 RPS6KA3 RPS6KB1 SH3GLB1 SOAT1 SQLE ZFYVE1
